Gene lists read by software from the paper's tables and supplementary files (Rummagene). Names were converted to human gene symbols, whatever the organism studied; row order is not kept.

Genes (7): LDHA, SLC2A3, PKM, PFKL, HK2, SLC2A1, CA9
Column: 1678-7757-jaos-31-e20220461.nxml--Unnamed_0
Caption: of the patients were assessed in this study. Significant clinicopathological associations are presented in **Table 4**  Significant clinicopathological associations resulting from positive [or negative (-), when indicated] immunoexpression of GLUT1, GLUT3, HK2, PFKL, PKM2, pPDH, LDHA, MCT4, and CAIX in oral potentially malignant disorders and cases of oral squamous cell carcinoma (normoxic and hypoxic regions)BiomarkerGLUT1GLUT3HK2PFKLPKM2pPDHLDHAMCT4CAIX

Paper: PMC10185307
